Paper: PMC3278922 (part 18 of 18)
Gene lists read by software from the paper's tables and supplementary files (Rummagene). Names were converted to human gene symbols, whatever the organism studied; row order is not kept.

Column: srep00264-s3.xls-Supplementary_File_31_-4-GPL570_-_mRNA_TNBC_Vs_Non-TNBC
Caption: Supplementary InformationSupplementary_Datafiles_excelsheets
Genes (516): DUSP5, TET1, RHOB, PAPSS1, ARHGAP21, PLK1, SPRED2, TCEA3, AKT1, CELSR1, SHISA2, IFT70A, CHD6, CENPN, TFF3, GSTM3, ABHD2, FAM171A1, SLC38A1, EVA1B, CLDN1, IMPA2, FAM234B, NKAIN1, NPNT, ABHD17C, SIX1, CHI3L2, FBP1, CYP4Z1, PSAT1, BLVRA, SCUBE2, SCGB2A2, ITM2C, CYB5A, RASD2, PDIA6, SLAMF8, CCNB2, RAB3D, SLITRK6, CASD1, FASN, CDC7, GPR160, CERS6, FAAH, BIK, DHRS13, SUOX, ZBTB41, UGT8, ESR1, SCARB2, GLI3, VEZT, DSC2, IL27RA, CDC20, SCRG1, RARRES1, SLC43A3, VAV3, MOB3B, EPS8L1, MCAM, ZG16B, DOP1B, BRI3, ZNF304, PRR15, CYP4B1, CHST3, RAB27B, KDM4B, FAM89A, GNB4, TTC8, SUSD3, NAPA, NINJ1, ARFIP2, CBX2, PKIB, FUT8, NAT1, ELOVL2, PRTFDC1, KITLG, NABP1, CDCA8, CALML5, KRT16, RNF103, ALCAM, IFRD1, MRPL15, AREG, BHLHE40, PDK1, MLPH, KCTD3, FAM174A, E2F3, MAP9, PHYHD1, WFS1, SLPI, ADCY9, CERS2, TMEM62, CALHM6, APOL6, MAN2B2, NUDT4, PRLR, NME3, LRG1, UGDH, ERI2, GALNT6, CX3CL1, SYT17, PATZ1, MAGI3, TMEM116, RETREG1, CLTC, EVL, CDS1, HIP1, CPA3, CCDC74A, EPB41L4A, GFRA1, RSU1, CCDC170, YPEL2, HID1, EGFR, CA12, C3orf52, GPT2, FAH, RPS6KB1, TANC2, IL6ST, MED30, HYCC1, P2RX4, EXOC6, EN1, SOX10, NME5, AGO2, PFKP, SCGB1D2, C1GALT1, CRIP1, PREX1, MEGF9, RAB17, DHCR24, KCTD6, CIB1, ARSD, TCEAL1, MMP7, SEC14L2, AGR2, COL27A1, PKP1, CLEC3A, FRS2, PTP4A3, GBP5, CMBL, MPZL2, DNAJA4, IGF1R, CCNG2, IRS1, SLC39A11, HMG20B, AMFR, UGCG, PTP4A2, TUBB6, ANXA9, TRIB3, HAPLN3, TMEM205, TESMIN, FAM174B, BCAS4, TNFRSF21, B3GNT5, HSPB1, CERS4, S100A8, TCF7L1, NCK2, ICA1, MRAS, ADIRF, STK39, ZNF83, FSIP1, PBX1, CD44, TRIM29, IRX5, NPDC1, MTUS1, MISP, PLOD1, NFIX, LFNG, TBC1D9, EML4, KRT5, ORAI3, KIF14, NRIP1, SPG11, NECTIN2, PTX3, ELAPOR1, SHROOM3, FAAH2, CEBPB, KATNIP, TTK, TLR2, CYB5R1, ARFGEF3, SLC7A2, KIF16B, NDRG2, CYBRD1, RAB26, KIAA0319L, RAB11FIP1, ABHD15, GATA3, ZNF462, SH3BGRL, DLG5, CANT1, KIAA0232, MIPEP, IFNAR2, F2RL2, DEPP1, SERINC2, SPARCL1, ALDH3B2, DCXR, TNFAIP3, BCAM, FUNDC1, MOCS2, TRIM2, TOM1L1, ERGIC1, RAB5B, AR, SYTL2, ST6GALNAC2, ADI1, MYO5C, POLI, CAB39L, BTG2, LNX1, LBR, ZNF703, PUM3, SLC19A2, COTL1, CLEC7A, MFGE8, SLC39A6, TOX3, CILP, SRARP, TRIP13, TAPT1, PLEKHG4B, SPINT1, WIPF2, ANKRD30A, SIDT1, PARD6B, DSC3, DEGS2, CCDC125, PAG1, TSPAN1, SLC44A4, LARP6, PTPN13, POLD4, ZNF385A, NMI, SYTL1, CREB3L4, C9orf152, APPL2, BCL2A1, C4A, TOB1, FBXL20, UBE2E3, EPB41L5, FOXA1, SORD, PRNP, DNAJC12, PDCD4, FRMD3, ZNF92, HACD3, TLE3, NFIL3, COL6A3, IGFBP4, SH3BP4, TMC4, SAMD12, ELF5, PEX7, CROT, GGH, LPIN1, SLC2A10, UBASH3B, LMO4, SACK1D, NFIA, ELOVL5, CHI3L1, TOP1MT, TSPAN31, CBR1, PLAAT4, NSMCE1, NCK1, MET, ENPP5, TRPM4, S100B, PNPLA4, AGR3, ASS1, TMEM192, LY6K, TYMS, SMIM14, BTG3, MIEF2, SLC16A1, LONP2, RND1, SERPINB5, SLC29A3, GDF15, FAM241A, KLF5, CCNE1, KRT6C, HEATR6, CRACDL, AMD1, FAM110B, GPM6B, C17orf58, SYNJ2BP, ZBTB42, AIF1L, CCL13, TPSAB1, BBS1, WWP1, PLEKHG1, SFRP1, MREG, TP53INP1, CBX4, RPS6KA3, COG7, MATN3, ZNF587, ATOSA, UBR1, ZNF329, MAGED2, CLGN, METRN, ABAT, CD86, PPP1R14C, THSD4, CAPN6, EFNA5, SEMA3F, ZNF552, TSC22D3, TSPAN13, ZNF689, PLEKHF2, MIA, CCND1, SLC22A5, BLVRB, FOXC1, GOLM2, QDPR, IRAK1, ETV6, TPX2, NUDT12, AIG1, HRCT1, SEMA4B, MICALL1, PIERCE1, SFT2D2, DLGAP5, CDKN2A, THEMIS2, CETN2, C1orf115, CREB3L2, TCEAL3, TSPAN33, DCPH1, GPD1L, TGFB3, ALAD, RRAGD, ID4, SYNM, BUB3, MCCC2, BBS4, TFF1, VGLL1, ZKSCAN1, NHERF1, NOTCH1, BIN1, S100A1, UQCRQ, LRIG1, CDCA7, CDK6, ERLIN2, P4HTM, BORCS7, CORO2A, FMNL2, PEX11A, MRTFB, AKR7A3, ACADSB, GABRP, KCNK5, SPDEF, LCMT2, KCNN4, MGAT4A, IL13RA1, SYNC, REPS2, PRRT3, ERBB4, KRT18, DUSP4, KIF1B, GALNT7, MTARC2, FOXP1, AGL, FABP7, FXYD5, RALGPS2, CTSC, CTSV, RTN4RL1, CSRP2, GLIPR2, ANP32E, TNFRSF11A, SLC16A6, SPOPL, RANBP1, RERG, NDC80, AP1G2, ARSG, ERBB3, ARHGEF9, MS4A7, CXXC5, DEK, DAPK1, SLC4A8, DGKD, PLCG2, KIFC1, CDK2AP1, CUEDC1, BBOF1, TNS2

Column: srep00264-s3.xls-Supplementary_File_31_-5-GPL570_-_mRNA_Non-TNBC_Vs_Her2_Pos
Caption: Supplementary InformationSupplementary_Datafiles_excelsheets
Genes (105): GATAD1, ZBTB2, IL6ST, NAT1, SOX11, MAGED2, IGFBP4, GFRA1, ARL3, CXXC5, ABAT, BUB3, IRS1, TCEAL4, FLNB, SLC24A3, ESR1, MATN3, MED13L, CPEB2, TBX3, C1orf21, FGD3, IGF1R, BTG2, ACADSB, UGCG, LAMB2, THSD4, S100A8, BCAS4, TBC1D9, CTSC, KCTD3, PADI2, FSIP1, TCEAL3, ITGA2, RETREG1, TFF1, AGR3, PRSS23, RERG, PMAIP1, EEIG2, DNAJC12, CELSR1, TMC4, WFS1, GOLM1, ASB13, QDPR, NKAIN1, STC2, PSAT1, PKIG, SLC39A6, TXNDC16, ANXA9, SERPINA3, SUSD3, HLA-DQA2, MGAT4A, SCUBE2, AMIGO2, PDE7A, ZNF703, EVA1B, NECTIN2, DCPH1, RAB34, CA12, CCDC74A, COL8A2, SCCPDH, TCEAL1, PREX1, ADIRF, SLC7A2, ABHD2, SLC16A6, F8, CCDC170, GATA3, PARD6B, PPP1R14C, TESMIN, SIAH2, SEC14L2, FBP1, TENT5B, NINJ1, ZNF92, KDM4B, ERBB3, ALDH3A2, FAM234B, PDCD4, S100A9, ELOVL2, PSME4, CELSR2, TNS2, CLEC7A, TRPS1

Column: srep00264-s3.xls-Supplementary_File_31_-6-GPL570_-_mRNA_TNBC_Vs_Her2_Pos
Caption: Supplementary InformationSupplementary_Datafiles_excelsheets
Genes (154): CCDC82, MOB3B, ZNF432, RAB23, FOXA1, PPP1R1B, FZD7, PM20D2, NMB, CRISPLD1, TMEM62, MAGED2, DOP1B, RGCC, SCD5, MED30, MFGE8, FZD8, FMO2, RRAGD, ARHGEF9, PMAIP1, VGLL1, GRB7, PIP, DNAJA4, DEK, MRAS, PLS3, MCCC2, TRIM29, PCSK1N, MGAT4A, UBR1, PTP4A3, KRT23, MUCL1, ZMYND8, CPT1A, KCNK5, MAOB, KIF16B, GPR137B, DNPH1, IRAK1, SOX10, LARP6, PRTFDC1, C9orf152, S100A1, CRABP1, KRT17, KITLG, OSBPL1A, SOSTDC1, CD109, TSC22D3, BTG3, FASN, DUSP4, HID1, GPM6B, ME2, IRX1, TFF3, SPAG1, ELF5, ASPH, HRCT1, ERBB2, TOM1L1, VANGL2, NES, CFL2, NCK1, TSPAN1, CHI3L2, SYNM, PNMA8A, RAB27B, PFN2, GALNT7, DSC2, GLIPR2, DSG2, HMGN4, PXN, TUBB6, WWTR1, CDKN2C, TMEM38B, CYP4Z1, KRT18, PLOD2, KANK1, SIDT1, CHST3, SPRED2, PAPSS1, SGCE, TMEM45B, TMC5, KLK6, RALGPS2, ASB13, TMEM139, BAG2, LY6K, SPRY1, DKK1, MLPH, TFCP2L1, SERPINB5, SDC2, CBR4, SPDEF, SEMA4B, CDKN2A, SGCB, NNT, MBP, ARHGAP21, ZNF652, PAPSS2, TOB1, IMPA2, NDC80, MET, DGKD, STARD3, CITED4, LAMC2, MICALL1, GDPD1, H2BC21, CXCL16, CRISP3, ANXA1, GPR160, HAPLN3, TSPAN33, SEC16A, NDRG2, AGR2, SLC38A1, KLK5, MIEN1, TP53INP1, FBXL20, DUSP6, KRT16, ID4, PPP1R14A, LY75
